Paper: PMC6411848
Gene lists read by software from the paper's tables and supplementary files (Rummagene). Names were converted to human gene symbols, whatever the organism studied; row order is not kept.

Column: Table_1.xlsx-SuppTable1-Unnamed_1
Caption: rare (allele frequency ≤ 1%), autosomal recessive and predicted to be damaging (Figure 2, **Supplementary Table S1**)  Click here for additional data file
Genes (7): CCDC40, DMBT1, EFTUD2, EVA1B, SHKBP1, XYLT2, ZNF717
